Paper: PMC7465303
Source: Rummagene, which extracts columns of genes from supplementary tables. Genes are given as human symbols even where the study used another organism, and not in the table's order.

Column: metabolites-10-00312.nxml--Protein
Caption: was upregulated in chicken ileum in the heat-stressed group compared to the thermoneutral group (**Table 3**)  mRNA expression of SLC2A genes in different animals and tissue under heat stressSLC2A1SLC2A2SLC2A3SLC2A4SLC2A5SLC2A10
Genes (5): SLC2A1, SLC2A2, SLC2A3, SLC2A4, SLC2A5
